Paper: PMC5573964
Gene lists read by software from the paper's tables and supplementary files (Rummagene). Names were converted to human gene symbols, whatever the organism studied; row order is not kept.

Column: boneres201730.nxml--Gene
Caption: matrix reorganization as well as genes enriched in notch signaling and transcription factor networks (**Table 2**)  Enrichment analysis of key transcription factors that act on genes in green module (FDR<0.05)CREB1c-Mycp53ZNF143GCR-alphaAndrogen receptorSP1ESR1 (nuclear)E2F1
Genes (27): ABCG1, CD36, CHPT1, CPA3, CUL4A, EFCAB14, GNG7, INPP5B, JAZF1, MAOA, NUDT4B, NUP98, PARP9, PITPNC1, PLCD1, PRDX3, RAB37, RANBP3, SFRP2, SPIB, STAT1, STRAP, SYTL1, TBC1D20, TFDP1, UBE2F, VAMP2

Column: boneres201730.nxml--Network
Genes (5): CREB1, E2F1, MYC, SP1, ZNF143
